Paper: PMC11259169
Gene lists read by software from the paper's tables and supplementary files (Rummagene). Names were converted to human gene symbols, whatever the organism studied; row order is not kept.

Column: sciadv.adm9577_sm.pdf-9-Unnamed_0
Genes (6): RAD54L2, AR, TOP2A, XCL1, TOP2B, TOP1
